Paper: PMC8529162
Source: Rummagene, which extracts columns of genes from supplementary tables. Genes are given as human symbols even where the study used another organism, and not in the table's order.

Column: Table_2.xlsx-Sheet1-gene
Caption: Signature database. There were 49 IRAGs differentially expressed in tumor and normal tissues ( **Supplementary Table S2**)  Differentially expressed genes between HCC tissues and adjacent non-tumorous tissues in TCGA  Click here for additional data file
Genes (49): AQP9, BDKRB1, BST2, BTG2, CCL2, CD48, CD55, CD69, CDKN1A, CLEC5A, CSF3, CX3CL1, CXCL10, CXCL11, CXCL9, FZD5, GPR183, HBEGF, IL6, INHBA, IRF7, ITGA5, ITGB3, KLF6, LAMP3, LDLR, LIF, LPAR1, LY6E, MMP14, MYC, NAMPT, NMUR1, OLR1, PCDH7, PDE4B, PTGER4, RGS1, RIPK2, ROS1, SCN1B, SELE, SGMS2, SLC31A2, SPHK1, TACR1, TACR3, TLR2, TNFAIP6

Column: Table_4.xlsx-Sheet1-gene
Caption: The level of prognostic genes in NCI 60 human cancer cell lines  Click here for additional data file
Genes (10): CXCL11, INHBA, LDLR, MMP14, MYC, PTGER4, RIPK2, ROS1, SPHK1, TNFAIP6

Column: Table_1.xlsx-Sheet1-Original; Table_1.xlsx-Sheet1-Gene
Caption: the above, 200 inflammatory response-associated genes were acquired from Molecular Signature Database (http://gsea-msigdb.org) ( **Supplementary Table S1**)  The 200 inflammatory response-related genes  Click here for additional data file
Genes (200): ABCA1, ABI1, ACVR1B, ACVR2A, ADGRE1, ADM, ADORA2B, ADRM1, AHR, APLNR, AQP9, ATP2A2, ATP2B1, ATP2C1, AXL, BDKRB1, BEST1, BST2, BTG2, C3AR1, C5AR1, CALCRL, CCL17, CCL2, CCL20, CCL22, CCL24, CCL5, CCL7, CCR7, CCRL2, CD14, CD40, CD48, CD55, CD69, CD70, CD82, CDKN1A, CHST2, CLEC5A, CMKLR1, CSF1, CSF3, CSF3R, CX3CL1, CXCL10, CXCL11, CXCL6, CXCL8, CXCL9, CXCR6, CYBB, DCBLD2, EBI3, EDN1, EIF2AK2, EMP3, EREG, F3, FFAR2, FPR1, FZD5, GABBR1, GCH1, GNA15, GNAI3, GP1BA, GPC3, GPR132, GPR183, HAS2, HBEGF, HIF1A, HPN, HRH1, ICAM1, ICAM4, ICOSLG, IFITM1, IFNAR1, IFNGR2, IL10, IL10RA, IL12B, IL15, IL15RA, IL18, IL18R1, IL18RAP, IL1A, IL1B, IL1R1, IL2RB, IL4R, IL6, IL7R, INHBA, IRAK2, IRF1, IRF7, ITGA5, ITGB3, ITGB8, KCNA3, KCNJ2, KCNMB2, KIF1B, KLF6, LAMP3, LCK, LCP2, LDLR, LIF, LPAR1, LTA, LY6E, LYN, MARCO, MEFV, MEP1A, MET, MMP14, MSR1, MXD1, MYC, NAMPT, NDP, NFKB1, NFKBIA, NLRP3, NMI, NMUR1, NOD2, NPFFR2, OLR1, OPRK1, OSM, OSMR, P2RX4, P2RX7, P2RY2, PCDH7, PDE4B, PDPN, PIK3R5, PLAUR, PROK2, PSEN1, PTAFR, PTGER2, PTGER4, PTGIR, PTPRE, PVR, RAF1, RASGRP1, RELA, RGS1, RGS16, RHOG, RIPK2, RNF144B, ROS1, RTP4, SCARF1, SCN1B, SELE, SELENOS, SELL, SEMA4D, SERPINE1, SGMS2, SLAMF1, SLC11A2, SLC1A2, SLC28A2, SLC31A1, SLC31A2, SLC4A4, SLC7A1, SLC7A2, SPHK1, SRI, STAB1, TACR1, TACR3, TAPBP, TIMP1, TLR1, TLR2, TLR3, TNFAIP6, TNFRSF1B, TNFRSF9, TNFSF10, TNFSF15, TNFSF9, TPBG, VIP

Column: Table_5.xlsx-Sheet1-CD83
Caption: Marker genes for immune cell types  Click here for additional data file
Genes (27): B2M, BACH2, BTLA, CCL16, CCL17, CCL5, CD1A, CD2, CD4, CD40, CD8A, CLEC4C, CMA1, CXCL10, DDX4, EVI2B, GPR146, HLA-E, IDO1, IFNG, IL12RB2, ITM2C, KLRC1, PDCD1, PMCH, PRF1, VSIR

Column: Table_5.xlsx-Sheet1-LAMP3
Caption: Marker genes for immune cell types  Click here for additional data file
Genes (25): BANK1, CCL22, CD19, CD1E, CD226, CD274, CD38, CD58, CD68, CXCL13, CXCR3, GZMA, HLA-A, HSD17B11, IFIT1, KLRF1, LAG3, LAIR2, MS4A2, PLAT, SELP, TBX21, TMPRSS6, TPO, VSIR

Column: Table_5.xlsx-Sheet1-CCL1
Caption: Marker genes for immune cell types  Click here for additional data file
Genes (22): AHR, BLK, CCND1, CD160, CD209, CD27, CD70, CD8B, CLEC5A, CTLA4, CTSC, CXCR5, GZMB, HLA-C, IFIT2, KDM6B, LGALS9, SMAD2, TAP1, TGFBR2, THEMIS2, TPSAB1

Column: Table_5.xlsx-Sheet1-Unnamed_4
Caption: Marker genes for immune cell types  Click here for additional data file
Genes (18): BTLA, CCL13, CD244, CD28, CXCL10, CXCL2, CXCR6, CYBB, GLYR1, ICOSLG, IFIT3, IL3RA, LAPTM4B, LGMN, MEGF9, PDCD1LG2, STAT4, TNFRSF9

Column: Table_5.xlsx-Sheet1-Unnamed_5
Caption: Marker genes for immune cell types  Click here for additional data file
Genes (16): CCL14, CD274, CD38, CD40LG, CD79A, CXCL13, FUCA1, GATA3, HLA-DQB1, ICOS, IRF7, MNDA, NECTIN3, PLAUR, SLAMF1, TFRC

Column: Table_5.xlsx-Sheet1-Unnamed_6
Caption: Marker genes for immune cell types  Click here for additional data file
Genes (17): AIM2, CD79B, CD80, CTLA4, CXCL9, F5, GPNMB, HLA-DQB2, ICOS, IL12RB2, IL26, IRF8, ISG20, NLRP12, RNF145, TGFBR3, TNFSF14

Column: Table_5.xlsx-Sheet1-Unnamed_7
Caption: Marker genes for immune cell types  Click here for additional data file
Genes (16): FCRL1, GNLY, HAVCR2, HLA-DQA2, HS3ST2, IL11RA, LILRA4, LTA, MMP7, MX1, NETO2, PADI4, PDCD1LG2, SLAMF1, TIGIT, TNFSF15

Column: Table_5.xlsx-Sheet1-Unnamed_8
Caption: Marker genes for immune cell types  Click here for additional data file
Genes (16): ADAT2, CCL11, CSF2, FCRL3, GZMB, HLA-DQA1, ICAM1, KLRD1, LAG3, LGMN, MX2, PHEX, SELL, TIGIT, TNFRSF18, TNFSF18

Column: Table_5.xlsx-Sheet1-Unnamed_9
Caption: Marker genes for immune cell types  Click here for additional data file
Genes (15): CD70, CHST2, HLA-A, HVCN1, IFNG, IL4I1, IRF4, LAIR1, MMP9, MX2, PLD4, RSAD2, TNFRSF25, TNFSF4, TRANK1

Column: Table_5.xlsx-Sheet1-Unnamed_10
Caption: Marker genes for immune cell types  Click here for additional data file
Genes (14): CTLA4, CXCL9, HLA-DMA, IL12A, IL33, PRKCQ, PTCRA, RALGPS2, TIGIT, TM4SF19, TNFRSF4, TNFSF10, TNFSF8, TNFSF9

Column: Table_5.xlsx-Sheet1-Unnamed_11
Caption: Marker genes for immune cell types  Click here for additional data file
Genes (9): ANXA1, CXCL12, FCRL5, HLA-DOB, ICOSLG, IL12B, NFE2L3, TNFRSF8, TNFSF9

Column: Table_5.xlsx-Sheet1-Unnamed_12
Caption: Marker genes for immune cell types  Click here for additional data file
Genes (8): CXCL10, HLA-DRB1, IRF1, KIR3DL1, LIMA1, SIRPG, TLR2, TNFRSF9

Column: Table_5.xlsx-Sheet1-Unnamed_13
Caption: Marker genes for immune cell types  Click here for additional data file
Genes (8): BMPER, CD86, HFE, IL1R2, LPXN, PLA2G2D, PRF1, TNFSF14

Column: Table_5.xlsx-Sheet1-Unnamed_14
Caption: Marker genes for immune cell types  Click here for additional data file
Genes (7): BMP8A, HLA-B, ICOS, IL2RG, ITGA2, PDCD1, STAT1

Column: Table_5.xlsx-Sheet1-Unnamed_15
Caption: Marker genes for immune cell types  Click here for additional data file
Genes (7): CCL5, CXCL11, HLA-DRB5, HSDL2, LAIR1, MX1, TBX21

Column: Table_5.xlsx-Sheet1-Unnamed_16
Caption: Marker genes for immune cell types  Click here for additional data file
Genes (6): HLA-DOA, HMOX1, HTATIP2, IL21R, LCK, TNFRSF8

Column: Table_5.xlsx-Sheet1-Unnamed_17
Caption: Marker genes for immune cell types  Click here for additional data file
Genes (6): CD276, FKBP1A, HLA-DPB1, IL17B, TNFSF15, TRAF3IP3

Column: Table_5.xlsx-Sheet1-Unnamed_18
Caption: Marker genes for immune cell types  Click here for additional data file
Genes (6): CD86, HLA-DRA, TIGIT, TIRAP, TNFRSF14, TNFRSF9

Column: Table_5.xlsx-Sheet1-Unnamed_19
Caption: Marker genes for immune cell types  Click here for additional data file
Genes (5): CCR8, IDO2, IL33, ILF2, MAL

Column: Table_5.xlsx-Sheet1-Unnamed_20
Caption: Marker genes for immune cell types  Click here for additional data file
Genes (5): CD276, CX3CR1, LILRB1, LTA, PTGES

Column: Table_5.xlsx-Sheet1-Unnamed_21
Caption: Marker genes for immune cell types  Click here for additional data file
Genes (6): CCR8, CD40, DOK2, HLA-F, SLC35F2, TNFRSF12A

Column: Table_5.xlsx-Sheet1-Unnamed_22
Caption: Marker genes for immune cell types  Click here for additional data file
Genes (6): CD6, HLA-G, IL21R, SCARB1, TNFRSF4, TNFSF12

Column: Table_5.xlsx-Sheet1-Unnamed_23
Caption: Marker genes for immune cell types  Click here for additional data file
Genes (6): AHCYL1, CD14, CSF3, HLA-DMB, PAG1, TNFSF14

Column: Table_5.xlsx-Sheet1-Unnamed_24
Caption: Marker genes for immune cell types  Click here for additional data file
Genes (6): BLNK, HHLA2, HLA-DPA1, LAX1, SOCS2, TNFSF4

Column: Table_5.xlsx-Sheet1-Unnamed_25
Caption: Marker genes for immune cell types  Click here for additional data file
Genes (5): BMP3, CD244, ETV7, IFIT3, PLEK

Column: Table_5.xlsx-Sheet1-Unnamed_26
Caption: Marker genes for immune cell types  Click here for additional data file
Genes (5): BCL2L1, CD274, CX3CL1, PIK3CD, RETNLB

Column: Table_5.xlsx-Sheet1-Unnamed_27
Caption: Marker genes for immune cell types  Click here for additional data file
Genes (5): BMP5, HAVCR2, IFIT2, RRAGB, SLAMF1

Column: Table_5.xlsx-Sheet1-Unnamed_28
Caption: Marker genes for immune cell types  Click here for additional data file
Genes (5): ACSL4, CD27, CXCR2, ISG15, XCL1

Column: Table_5.xlsx-Sheet1-Unnamed_29
Caption: Marker genes for immune cell types  Click here for additional data file
Genes (5): BTLA, CHRNA6, GPR171, OAS2, TNFRSF10D

Column: Table_5.xlsx-Sheet1-Unnamed_30
Caption: Marker genes for immune cell types  Click here for additional data file
Genes (5): BATF, BMP2, LGALS9, REL, XCL2

Column: Table_5.xlsx-Sheet1-Unnamed_31
Caption: Marker genes for immune cell types  Click here for additional data file
Genes (5): CXCL14, LAX1, OAS3, TBX21, TMIGD2

Column: Table_5.xlsx-Sheet1-Unnamed_32
Caption: Marker genes for immune cell types  Click here for additional data file
Genes (5): ADPRH, CCL28, CD2, CD28, CD44

Column: Table_5.xlsx-Sheet1-Unnamed_33
Caption: Marker genes for immune cell types  Click here for additional data file
Genes (5): CD48, CD53, CXCL3, PPARG, TNFRSF4

Column: Table_5.xlsx-Sheet1-Unnamed_34
Caption: Marker genes for immune cell types  Click here for additional data file
Genes (5): ANKRD10, BMP6, BST2, KLHL6, TNFRSF25

Column: Table_5.xlsx-Sheet1-Unnamed_35
Caption: Marker genes for immune cell types  Click here for additional data file
Genes (5): CCL21, CD274, CD40LG, OAS1, SLAMF6

Column: Table_5.xlsx-Sheet1-Unnamed_36
Caption: Marker genes for immune cell types  Click here for additional data file
Genes (5): ADORA2A, CASP1, CD40, CXCL9, NOX1

Column: Table_5.xlsx-Sheet1-Unnamed_37
Caption: Marker genes for immune cell types  Click here for additional data file
Genes (5): CCL23, LY75, PLA2G2A, SIT1, VTCN1

Column: Table_5.xlsx-Sheet1-Unnamed_38
Caption: Marker genes for immune cell types  Click here for additional data file
Genes (5): CD160, IFIT1, IL6, NPTN, TNFRSF4

Column: Table_5.xlsx-Sheet1-Unnamed_39
Caption: Marker genes for immune cell types  Click here for additional data file
Genes (5): CD44, CD79A, IFITM3, SSTR3, TNFRSF18

Column: Table_5.xlsx-Sheet1-Unnamed_40
Caption: Marker genes for immune cell types  Click here for additional data file
Genes (5): CD247, GRSF1, IL17RD, IL1RN, TNFSF18
